Paper: PMC9718398 (part 1 of 9)
Gene lists read by software from the paper's tables and supplementary files (Rummagene). Names were converted to human gene symbols, whatever the organism studied; row order is not kept.

Column: pgen.1010495.s019.xlsx-Spliceosome-Gene
Caption: correlated with a significant impact on the overall survival of BC patients (Fig 5A, **S14 Table**)  RNA-seq (overall survival, OS; n = 2976) and gene chip analysis for relapse-free survival (RFS; n = 4934) and OS (n = 1880) of BC patients with a focus on preys linked to the spliceosome and RNA metabolic processes.(XLSX)  Click here for additional data file
Genes (43): ACIN1, ALYREF, CDC5L, CHERP, CRNKL1, DDX23, DDX39B, DDX42, DHX16, DHX38, EFTUD2, FUS, NCBP1, PCBP1, PPIH, PPIL1, PRPF3, PRPF4, RBM17, RBM25, SART1, SF3A1, SF3B2, SF3B4, SF3B5, SLU7, SNRNP200, SNRNP40, SNRPA, SNW1, SRSF10, SRSF2, SRSF3, SRSF4, SRSF6, SRSF7, TCERG1, THOC2, TRA2A, TRA2B, U2AF2, U2SURP, WBP11

Column: pgen.1010495.s019.xlsx-RNA_metabolic_process-Gene
Genes (43): AKAP8L, APEX1, ARID1B, ARID3A, ATAD2B, BLM, BRCA1, CASZ1, CHCHD2, CIRBP, CKAP2, CNOT3, DDX11, DR1, ELF2, ELL, EXOSC9, FOXK2, FUS, GIGYF2, H2AZ1, JUN, LIN28B, MAP2K7, MTA3, MTDH, NFAT5, NSD1, PAXBP1, PHIP, RIOK2, RREB1, SATB2, SF3B4, SMARCB1, SRCAP, SRSF5, STAT1, SUPT6H, YY1, ZC3HAV1, ZNF318, ZNF609

Column: pgen.1010495.s006.xlsx-RAD51B_BioID-PreyGene
Caption: state. For each bait, we identified more than 1500 unique proximal interactors (Fig 1B, **S1 Table**)  BioID of the classical RAD51 paralogs at steady state.(XLSX)  Click here for additional data file
Genes (2174): AAR2, AARS1, AASDHPPT, AASS, ABCB10, ABCB7, ABCD3, ABCE1, ABCF1, ABCF2, ACAA1, ACAA2, ACACA, ACACB, ACADM, ACADSB, ACAT1, ACAT2, ACIN1, ACLY, ACO2, ACOT2, ACOT7, ACOT9, ACP1, ACSL3, ACTC1, ACTL6A, ACTN1, ACTN4, ACTR1A, ACTR2, ACTR3, ADAM10, ADAM7, ADAR, ADD1, ADNP, ADPGK, ADRM1, ADSL, ADSS2, AFDN, AFF4, AFG3L2, AGFG1, AGPAT1, AGPS, AGTPBP1, AGTRAP, AHCTF1, AHCY, AHNAK, AHSA1, AIF1L, AIFM1, AIMP1, AIMP2, AIP, AK1, AK2, AK6, AKAP12, AKAP8, AKAP8L, AKR1A1, AKR1B1, AKR7A2, AKT1, ALDH18A1, ALDH1A2, ALDH1B1, ALDH2, ALDH4A1, ALDH5A1, ALDH7A1, ALDH9A1, ALDOA, ALDOC, ALKBH5, ALYREF, ANAPC1, ANAPC4, ANAPC5, ANAPC7, ANGEL2, ANKHD1-EIF4EBP3, ANKLE2, ANP32A, ANP32B, ANP32E, ANXA1, ANXA11, ANXA2, ANXA4, ANXA5, ANXA6, ANXA7, AP1B1, AP1S2, AP2B1, AP2M1, AP3B1, AP3D1, AP3M1, AP3S1, APEH, APEX1, API5, APMAP, APOBEC3C, APRT, ARAF, ARCN1, ARF1, ARF4, ARF5, ARF6, ARFGAP1, ARG1, ARG2, ARHGAP17, ARHGDIA, ARHGEF2, ARID1A, ARID2, ARID3A, ARID3B, ARID4B, ARL1, ARL6IP4, ARL6IP5, ARL6IP6, ARL8B, ARMC10, ARPC2, ARPC3, ARPC5, ARPC5L, ASCC3, ASNS, ASPH, ATAD1, ATAD3A, ATAD5, ATIC, ATP1A1, ATP1A2, ATP1B3, ATP2A2, ATP2B1, ATP5F1C, ATP5F1D, ATP5IF1, ATP5ME, ATP5MF, ATP5MF-PTCD1, ATP5MG, ATP5MK, ATP5PB, ATP5PD, ATP5PF, ATP5PO, ATP6V0A1, ATP6V1A, ATP6V1B2, ATP6V1E1, ATP6V1G1, ATP6V1H, ATRX, ATXN10, ATXN2L, AUH, AURKB, AZGP1, BABAM1, BAG2, BAG6, BAK1, BANF1, BAP1, BASP1, BAX, BAZ1A, BAZ1B, BAZ2A, BCAP31, BCAS2, BCCIP, BCKDHA, BCL11A, BCLAF1, BCOR, BCORL1, BEX3, BID, BLM, BLVRA, BLVRB, BMS1, BOD1L1, BOLA2, BOP1, BPTF, BRCA1, BRCA2, BRD2, BRD3, BRD4, BRIP1, BRIX1, BRMS1L, BRPF1, BSG, BTAF1, BTF3, BTF3L4, BUB3, BUD31, BYSL, C11orf58, C12orf43, C12orf57, C16orf96, C17orf75, C18orf32, C1QBP, C1orf35, C1orf52, C6orf120, C8orf33, CACTIN, CACYBP, CAD, CALD1, CALML3, CALML5, CALR, CALU, CAMK2D, CAND1, CANX, CAP1, CAPN1, CAPNS1, CAPRIN1, CARM1, CASP14, CASP7, CASP8AP2, CAT, CBS, CBX1, CBX3, CBX5, CC2D1A, CCAR1, CCAR2, CCDC12, CCDC124, CCDC47, CCDC50, CCDC6, CCDC8, CCNB1, CCNT1, CCNT2, CCT2, CCT3, CCT4, CCT5, CCT6A, CCT7, CCT8, CD2AP, CD2BP2, CDC16, CDC23, CDC27, CDC37, CDC42, CDC45, CDC5L, CDC73, CDCA2, CDH2, CDK1, CDK11A, CDK12, CDK13, CDK2, CDK4, CDK6, CDK9, CDKN2A, CDKN2AIP, CDSN, CDV3, CEBPZ, CELF1, CENPC, CENPV, CEP170, CEP43, CFAP298, CFDP1, CFL2, CHAF1A, CHAF1B, CHAMP1, CHCHD2, CHCHD3, CHD1, CHD3, CHD4, CHD7, CHD8, CHEK1, CHERP, CHGB, CHLSN, CHMP4B, CHMP5, CHTF18, CHTOP, CIAO2B, CIAPIN1, CIC, CIP2A, CIRBP, CKAP2, CKAP4, CKAP5, CKB, CKMT1A, CKS1B, CLASRP, CLCC1, CLIC1, CLIC4, CLINT1, CLPP, CLPTM1L, CLPX, CLTA, CLTB, CLUH, CMAS, CMPK1, CNDP2, CNIH4, CNN3, CNOT1, CNOT7, CNP, CNPY2, CNPY3, COASY, COIL, COLGALT1, COMMD4, COMT, COPA, COPB1, COPE, COPG1, COPG2, COPS2, COPS3, COPS4, COPS7A, COPS8, COPZ1, COQ8A, COQ8B, COQ9, CORO1B, CORO7-PAM16, COX17, COX4I1, COX5A, COX5B, COX6C, COXFA4, CPD, CPNE1, CPNE3, CPSF1, CPSF2, CPSF3, CPSF6, CPSF7, CREM, CRK, CRKL, CRMP1, CRNKL1, CRYZ, CS, CSDE1, CSE1L, CSK, CSNK1A1, CSNK1E, CSNK2A1, CSNK2A2, CSNK2B, CSRP2, CSTB, CSTF1, CSTF2, CSTPP1, CTBP1, CTBP2, CTCF, CTNNA1, CTNNB1, CTNNBL1, CTNND1, CTPS1, CTR9, CTSC, CTSD, CTTN, CUL1, CUL4A, CUL4B, CUX1, CWC15, CWC22, CWC27, CYB5A, CYB5B, CYB5R3, CYFIP1, CYFIP2, CYRIB, CZIB, DARS2, DAZAP1, DBNL, DCLK1, DCP1A, DCTN1, DCTN2, DCTPP1, DCUN1D1, DCXR, DDAH1, DDB1, DDOST, DDRGK1, DDX1, DDX10, DDX18, DDX19A, DDX19B, DDX20, DDX21, DDX23, DDX24, DDX27, DDX31, DDX39A, DDX39B, DDX3X, DDX42, DDX46, DDX47, DDX50, DDX52, DDX54, DDX56, DDX6, DEGS1, DEK, DERL1, DERL2, DES, DEUP1, DFFA, DFFB, DGCR8, DHCR7, DHFR, DHRS7B, DHX16, DHX29, DHX30, DHX35, DHX38, DHX40, DIABLO, DIAPH1, DIDO1, DIMT1, DIS3, DKC1, DLAT, DLD, DLL4, DLST, DNAJA1, DNAJA3, DNAJB1, DNAJC10, DNAJC11, DNAJC7, DNAJC8, DNAJC9, DNM1L, DNM2, DNMT1, DNPH1, DNTTIP2, DOCK4, DOLPP1, DPF2, DPM1, DPY30, DPYSL2, DPYSL3, DPYSL5, DR1, DRG1, DRG2, DSC1, DSC3, DSG1, DSG2, DSP, DTD1, DTNA, DUSP3, DUT, DVL2, DVL3, DYM, DYNC1H1, DYNC1I2, DYNC1LI1, DYNC1LI2, DYNC2LI1, DYNLL1, DYNLRB1, DYNLT1, E2F6, EARS2, EBNA1BP2, ECD, ECH1, ECHS1, ECI2, ECPAS, ECSIT, EDC3, EDC4, EDF1, EEF1A2, EEF2, EFHD1, EFHD2, EFTUD2, EGLN1, EHMT1, EIF1, EIF1AX, EIF2AK2, EIF2B3, EIF2S2, EIF2S3, EIF3A, EIF3B, EIF3C, EIF3D, EIF3E, EIF3F, EIF3G, EIF3H, EIF3I, EIF3L, EIF3M, EIF4A1, EIF4A2, EIF4A3, EIF4E, EIF4EBP1, EIF4G1, EIF4G2, EIF4H, EIF5, EIF5A, EIF5B, EIF6, ELAC2, ELAVL1, ELOA, ELOB, ELOC, EMC1, EMC10, EMC2, EMC3, EMC7, EMD, EMSY, ENAH, ENO1, ENO2, ENY2, EP400, EPB41, EPB41L2, EPB41L3, EPN1, EPPK1, EPRS1, ERAL1, ERH, ERLIN1, ERLIN2, ERO1A, ERP29, ESD, ESF1, ESS2, ESYT1, ESYT2, ETF1, ETFA, ETFB, EWSR1, EXOC4, EXOSC10, EXOSC2, EXOSC5, EXOSC6, EXOSC7, EXOSC9, EZR, FABP5, FAF1, FAF2, FAHD1, FAM111B, FAM120A, FAM3C, FAM50A, FANCI, FAR1, FARSA, FARSB, FASN, FASTKD4, FAU, FBL, FBN3, FCHSD2, FDPS, FECH, FEN1, FERMT2, FH, FHL1, FIP1L1, FKBP10, FKBP3, FKBP4, FKBP5, FKBP8, FLII, FLNB, FLOT1, FLOT2, FMC1-LUC7L2, FN3KRP, FOXC1, FOXK2, FSCN1, FTSJ3, FUBP1, FUBP3, FUS, FXR1, FXR2, G3BP1, G6PD, GALNT2, GANAB, GAPDH, GART, GAS2L3, GATAD2A, GATAD2B, GATD3, GCDH, GCLM, GCN1, GDI1, GDI2, GEMIN4, GEMIN5, GFM1, GFPT1, GGCT, GIGYF2, GINS1, GINS3, GIT2, GLO1, GLOD4, GLS, GLUD1, GLYR1, GMFB, GMPPA, GMPPB, GMPS, GNAI1, GNAI3, GNAO1, GNAS, GNB2, GNG12, GNL2, GNL3, GNS, GOLIM4, GPALPP1, GPATCH1, GPC4, GPI, GPKOW, GPS1, GPT2, GPX1, GPX4, GRHPR, GRID2, GRPEL1, GRSF1, GRWD1, GSDMA, GSE1, GSK3A, GSN, GSPT1, GSTK1, GSTZ1, GTF2A1, GTF2E2, GTF2F1, GTF2F2, GTF2H2C_2, GTF2I, GTF3C1, GTF3C3, GTF3C4, GTF3C5, GTPBP1, GTPBP4, GXYLT1, GYS1, H1-3, H2AC19, H2AC4, H2AC6, H2AX, H2AZ1, H2BC17, H2BC18, H2BC26, H2BC3, H2BC5, H3C15, H3C7, H4C11, H4C15, HACD3, HACL2, HADH, HADHA, HADHB, HAGH, HARS1, HASPIN, HAT1, HAX1, HCFC1, HDAC1, HDAC2, HDDC2, HDGF, HDGFL2, HDHD5, HDLBP, HEATR1, HELLS, HELQ, HEXB, HEXIM1, HIBADH, HIGD1A, HINT1, HINT2, HK1, HLA-A, HLA-C, HLCS, HMG20A, HMGA1, HMGA2, HMGB1, HMGB2, HMGB3, HMGN1, HMGN2, HMGN4, HMGXB4, HMOX2, HNRNPDL, HNRNPF, HNRNPH3, HNRNPUL1, HNRNPUL2, HP1BP3, HSD17B10, HSD17B12, HSD17B4, HSDL2, HSP90B1, HSPA14, HSPA2, HSPA4, HSPA4L, HSPB1, HSPE1, HSPH1, HTATSF1, HUWE1, HYOU1, IARS1, IARS2, IBA57, IDH1, IDH2, IDH3A, IDH3B, IGBP1, IGF2BP2, IGF2BP3, IGFN1, IK, IMMT, IMP3, IMPDH2, INA, INF2, INTS3, INTS7, IPO11, IPO4, IPO5, IPO7, IPO9, IQGAP1, IQGAP2, IRAK1, IRF2BP2, IRS4, ISOC2, ISY1, ITGA5, ITGB1, ITPR3, IVD, IWS1, JAGN1, JMJD1C, JPT1, JPT2, JUN, JUP, KAT7, KCMF1, KCTD12, KDM1A, KDM3B, KGD4, KHDRBS1, KHSRP, KIF22, KIF23, KIF2A, KIF2C, KIF4A, KIF5B, KIF9, KIFBP, KIFC1, KLC1, KLC2, KMT2A, KMT2B, KMT2C, KNOP1, KPNA1, KPNA2, KPNA3, KPNA4, KPNA5, KPNA6, KPNB1, KPRP, KRI1, KRR1, KTN1, LAGE3, LAMA2, LAMB2, LAMC1, LAMP1, LAMTOR1, LAP3, LARP1, LARP7, LARS1, LARS2, LAS1L, LBR, LCK, LDHA, LDHB, LEMD2, LEMD3, LENG8, LEO1, LETM1, LGALS3, LGALS3BP, LGALS7B, LIG3, LIMA1, LIN54, LMAN1, LMAN2, LMNA, LMNB1, LMNB2, LNPEP, LOC102724334, LONP1, LONP2, LPCAT1, LRPAP1, LRPPRC, LRRC15, LRRC40, LRRC41, LRRC47, LRRC49, LRRC59, LRRFIP1, LRRFIP2, LRWD1, LSM12, LSM14A, LSM2, LSM3, LSM4, LTA4H, LTV1, LUC7L2, LUC7L3, LXN, LYAR, LYZ, MACF1, MACROH2A1, MACROH2A2, MAGED2, MAGOH, MAK16, MANF, MAP1B, MAP1LC3B2, MAP2K1, MAP2K2, MAP2K3, MAP4, MAP4K4, MAP7, MAP7D1, MAP7D3, MAPK3, MAPRE1, MAPRE2, MARCKS, MARCKSL1, MASTL, MAT2A, MATR3, MAZ, MBD2, MBD3, MBNL1, MCAT, MCCC1, MCCC2, MCM2, MCM3, MCM4, MCM5, MCM6, MCM7, MCMBP, MCTS1, MDC1, MDH1, MDH2, MDN1, MEA1, MECP2, MED1, MEGF6, MEPCE, MESD, METAP1, METAP2, METTL2B, MFAP1, MFF, MGA, MICU1, MICU2, MIER1, MKI67, MLEC, MLF2, MLH1, MMGT1, MMS19, MNX1, MOCS3, MOGS, MON2, MORC3, MPC2, MPG, MPHOSPH10, MPI, MPRIP, MPST, MPV17, MRE11, MRI1, MRPL11, MRPL12, MRPL14, MRPL23, MRPL24, MRPL4, MRPL43, MRPL46, MRPL47, MRPL52, MRPS18B, MRPS22, MRPS31, MRPS34, MRPS35, MRPS7, MRTFB, MRTO4, MSANTD2, MSH2, MSH3, MSH6, MSN, MT-CO1, MT-CO2, MTA1, MTA2, MTARC1, MTCH2, MTDH, MTHFD1, MTHFD1L, MTHFD2, MTMR14, MTO1, MTPAP, MTPN, MTREX, MTX2, MUCL1, MYBBP1A, MYCBP, MYDGF, MYEF2, MYL12B, MYL6B, MYO1B, MYO1D, MYO5A, MYO5B, MYO5C, MYO6, MYO9A, MZT2A, MZT2B, NAA10, NAA15, NACA, NACC1, NADK2, NAMPT, NANS, NAP1L1, NAP1L4, NAPA, NARS1, NASP, NAT10, NBEA, NBN, NCAPD2, NCAPD3, NCAPH, NCBP1, NCBP3, NCLN, NCOA5, NCOA6, NCOR1, NDC1, NDRG1, NDUFA10, NDUFA13, NDUFA5, NDUFA8, NDUFA9, NDUFAF2, NDUFB10, NDUFB5, NDUFS1, NDUFS2, NDUFS3, NDUFS5, NEDD1, NEDD8, NEFL, NELFA, NELFB, NELFE, NFIA, NFYA, NGDN, NHERF1, NHP2, NIFK, NIP7, NIPSNAP1, NKRF, NMD3, NME1-NME2, NME2, NMT1, NNT, NOC2L, NOC3L, NOC4L, NOL6, NOL7, NOL8, NOL9, NOLC1, NOM1, NOMO2, NOP16, NOP2, NOP56, NOP58, NOPCHAP1, NPEPPS, NPLOC4, NPM3, NR2C1, NRDE2, NSA2, NSD1, NSD3, NSF, NSFL1C, NSUN2, NT5DC2, NTPCR, NUBP2, NUCB2, NUCKS1, NUDC, NUDCD2, NUDCD3, NUDT19, NUDT21, NUDT5, NUFIP2, NUMA1, NUP107, NUP133, NUP153, NUP155, NUP160, NUP188, NUP205, NUP210, NUP214, NUP35, NUP43, NUP50, NUP62, NUP85, NUP88, NUP93, NUP98, NVL, NXF1, NXN, OAT, OGA, OGDH, OGFR, OGT, OLA1, OPA1, ORC2, ORC3, OSBPL8, OTUB1, OXCT1, OXCT2, P4HA1, P4HA2, P4HB, PA2G4, PABPN1, PAF1, PAFAH1B1, PAFAH1B2, PAFAH1B3, PAICS, PAK2, PAK4, PALB2, PAPOLA, PAPSS2, PARG, PARK7, PAWR, PAXBP1, PAXIP1, PC, PCBP1, PCBP2, PCCA, PCCB, PCF11, PCID2, PCM1, PCMT1, PCNA, PCNP, PCYOX1L, PCYT1A, PDAP1, PDCD10, PDCD11, PDCD4, PDCD5, PDCD6, PDCD6IP, PDE12, PDIA3, PDIA4, PDIA6, PDK3, PDLIM1, PDLIM5, PDS5A, PDS5B, PDXDC1, PEBP1, PEF1, PEG10, PELO, PES1, PFAS, PFDN1, PFDN2, PFDN4, PFDN5, PFKL, PFKP, PFN1, PFN2, PGAM1, PGAM5, PGD, PGK1, PGLS, PGM1, PGRMC1, PHAX, PHB1, PHB2, PHC3, PHF2, PHF3, PHF6, PHF8, PHGDH, PHIP, PHRF1, PIAS4, PICALM, PIGU, PIH1D1, PIN1, PIN4, PIP, PITRM1, PKM, PKN2, PKP1, PKP2, PLD3, PLEC, PLIN3, PLK1, PLOD1, PLOD2, PLP2, PLS1, PLS3, PMPCA, PMPCB, PMS1, PNISR, PNKP, PNN, PNO1, POF1B, POFUT1, POGLUT3, POGZ, POLA1, POLD1, POLDIP2, POLDIP3, POLE, POLR1A, POLR1B, POLR1C, POLR1G, POLR2A, POLR2B, POLR2E, POLR2H, POLR3A, POR, POTEA, POTEF, POTEI, PPA1, PPAN-P2RY11, PPHLN1, PPIA, PPIB, PPIF, PPIH, PPIL1, PPIL2, PPIL3, PPIL4, PPM1F, PPM1G, PPP1CA, PPP1CC, PPP1R10, PPP1R12A, PPP1R14B, PPP1R2, PPP1R8, PPP2CA, PPP2R1A, PPP2R1B, PPP2R2A, PPP2R5D, PPP4C, PPP4R2, PPP4R3A, PPP5C, PPP6C, PPT1, PQBP1, PRAF2, PRCC, PRDX2, PRDX3, PRDX5, PRDX6, PRH1, PRKAA1, PRKACB, PRKAG1, PRKAR1A, PRKAR2A, PRKAR2B, PRKCD, PRKCSH, PRKDC, PRMT1, PRP4K, PRPF19, PRPF3, PRPF38A, PRPF4, PRPF40A, PRPF6, PRPS1L1, PRPS2, PRRC2A, PRRC2C, PRUNE1, PSAT1, PSIP1, PSMA1, PSMA2, PSMA4, PSMC1, PSMC2, PSMC3, PSMC4, PSMC5, PSMC6, PSMD1, PSMD11, PSMD12, PSMD13, PSMD14, PSMD2, PSMD3, PSMD4, PSMD6, PSMD7, PSMD8, PSME3, PSME3IP1, PSPC1, PTBP1, PTBP2, PTCD3, PTDSS1, PTDSS2, PTGES2, PTGES3, PTGR3, PTK7, PTMA, PTMS, PTPN11, PTRH2, PTRHD1, PUF60, PURA, PURB, PUS1, PVR, PWP2, PYCR2, PYGB, PYGL, PYM1, QKI, QRICH1, QSER1, RAB10, RAB11A, RAB14, RAB18, RAB1A, RAB1B, RAB21, RAB23, RAB2A, RAB35, RAB5B, RAB5C, RAB6A, RAB7A, RAB8A, RAC1, RACGAP1, RACK1, RAD18, RAD21, RAD23A, RAD23B, RAD50, RAD51C, RAD51D, RAI1, RAI14, RALY, RAN, RANBP1, RANBP2, RANBP3, RANBP6, RANGAP1, RAP1A, RARS1, RAVER1, RB1, RBBP4, RBBP6, RBBP7, RBFOX2, RBM11, RBM12, RBM12B, RBM14, RBM14-RBM4, RBM15, RBM17, RBM22, RBM25, RBM26, RBM27, RBM28, RBM3, RBM33, RBM34, RBM39, RBM42, RBM7, RBM8A, RBMX, RCC1, RCC2, RCL1, RCN1, RCOR1, RDH11, RDX, RECQL, REEP4, REPS1, RFC1, RFC2, RFC3, RFC4, RFX1, RHEB, RHOA, RHOT2, RIF1, RIOK2, RNASEH2A, RNASEH2B, RNASEH2C, RNF113A, RNF2, RNF20, RNH1, RNMT, RNPEP, RNPS1, RO60, RPA1, RPA3, RPAP2, RPAP3, RPF2, RPL14, RPL18A, RPL22, RPL24, RPL26, RPL27A, RPL28, RPL29, RPL32, RPL34, RPL35, RPL35A, RPL36A, RPL36AL, RPL37, RPL37A, RPL7L1, RPN1, RPN2, RPP30, RPRD1B, RPRD2, RPS10, RPS12, RPS13, RPS15, RPS21, RPS23, RPS24, RPS27, RPS27A, RPS27L, RPS29, RPS5, RPS7, RPSA, RPTOR, RPUSD4, RRBP1, RRM1, RRM2, RRP1, RRP12, RRP15, RRP1B, RRP9, RRS1, RSL1D1, RSRC2, RTCB, RTF1, RTF2, RTN4, RTRAF, RUVBL1, S100A10, S100A14, S100A8, S100A9, SACM1L, SAE1, SAFB, SALL1, SALL2, SAMHD1, SAP18, SAP30BP, SAR1A, SARNP, SARS2, SART1, SART3, SBF1, SBNO1, SBSN, SCAF11, SCAMP1, SCAMP2, SCAMP3, SCARB2, SCFD1, SCIN, SCML2, SCO1, SCO2, SCOC, SCP2, SDCBP, SDF2, SDF2L1, SDHA, SDHB, SEC16A, SEC22B, SEC23A, SEC23B, SEC23IP, SEC24C, SEC61A1, SEC61B, SEC63, SEMA3G, SENP3, SEPTIN11, SEPTIN2, SEPTIN7, SEPTIN9, SERBP1, SERPINB12, SERPINB13, SERPINH1, SET, SETD1A, SETD2, SF1, SF3A1, SF3A2, SF3A3, SF3B2, SF3B4, SF3B5, SF3B6, SFN, SFSWAP, SFXN1, SGF29, SGTA, SH3BGRL2, SH3GL1, SH3GL2, SH3GLB1, SHMT2, SIN3A, SIN3B, SKIC2, SKIC3, SKIC8, SKP1, SLC12A2, SLC16A1, SLC1A5, SLC25A1, SLC25A10, SLC25A11, SLC25A13, SLC25A22, SLC25A24, SLC25A3, SLC25A4, SLC2A1, SLC2A7, SLC35F1, SLC38A2, SLC39A14, SLC3A2, SLC44A4, SLC4A7, SLIRP, SLK, SLTM, SLU7, SLX9, SMARCA1, SMARCA4, SMARCA5, SMARCAD1, SMARCB1, SMARCC2, SMARCD2, SMARCE1, SMC1A, SMC2, SMC3, SMC4, SMCHD1, SMN1, SMN2, SMR3B, SMS, SMU1, SNAP23, SND1, SNRNP200, SNRNP40, SNRPA, SNRPA1, SNRPB2, SNRPD2, SNRPE, SNRPF, SNRPG, SNU13, SNW1, SNX1, SNX12, SNX2, SNX6, SNX9, SOD1, SON, SORD, SP1, SPART, SPC24, SPEN, SPTBN2, SPTLC1, SQSTM1, SREK1, SRFBP1, SRP14, SRP19, SRP54, SRP68, SRP72, SRP9, SRPK1, SRPRA, SRPRB, SRRM1, SRRM2, SRRT, SRSF1, SRSF10, SRSF11, SRSF2, SRSF3, SRSF4, SRSF5, SRSF6, SRSF7, SRSF8, SRSF9, SSB, SSBP1, SSNA1, SSR1, SSR3, SSR4, SSRP1, ST13, STAG2, STAT1, STAT3, STAU1, STEEP1, STIP1, STK11IP, STK26, STK4, STMN1, STOML2, STON2, STRAP, STT3A, STUB1, STX12, STX4, STX7, SUB1, SUCLA2, SUCLG1, SUCLG2, SUDS3, SUGP1, SUGP2, SUGT1, SULT1A1, SUMF2, SUMO2, SUPT16H, SUPT5H, SUPT6H, SUPT7L, SURF4, SURF6, SYAP1, SYNE2, TAB2, TACO1, TADA3, TAF1, TAF10, TAF15, TAF4, TAF5L, TAF6, TAF6L, TAF7, TAF9B, TAGLN2, TALDO1, TAMM41, TARDBP, TARS1, TARS2, TASOR, TBC1D15, TBC1D8, TBCA, TBCB, TBCE, TBL3, TCEA1, TCERG1, TCF20, TCOF1, TCP1, TECR, TELO2, TERF2, TERF2IP, TES, TEX10, TFAM, TFAP2A, TFIP11, TFRC, TG, TGM3, THOC2, THOC3, THOC6, TIA1, TIGAR, TIMM13, TIMM23B, TIMM44, TIMM50, TIPRL, TJP1, TK1, TKFC, TKT, TLE3, TLN1, TMA7, TMCO1, TMED10, TMED7-TICAM2, TMED9, TMEM165, TMEM209, TMEM263, TMEM33, TMEM9, TMOD1, TMOD2, TMPO, TMSB10, TMTC3, TMX1, TMX3, TNIK, TNPO1, TNPO3, TOE1, TOMM22, TOMM34, TOMM40, TOMM70, TOP1, TOP2A, TOP2B, TOPBP1, TOR1AIP1, TOR1AIP2, TOX4, TP53, TP53BP1, TP53RK, TPBG, TPD52, TPD52L2, TPGS1, TPI1, TPM1, TPM3, TPM4, TPP2, TPR, TPT1, TPX2, TRA2A, TRA2B, TRABD, TRAP1, TRAPPC3, TRIM25, TRIM33, TRIP12, TRIP13, TRIP6, TRIR, TRMT10C, TRMT112, TRMT1L, TSFM, TSHZ3, TSLIG3A, TSLIG3B, TSNAX, TSR1, TTI1, TTK, TTLL12, TUBG1, TUBGCP2, TUBGCP3, TUFM, TWF1, TWF2, TXLNA, TXNDC12, TXNDC5, TXNDC9, TXNL1, TYMS, U2AF1, U2AF2, U2SURP, UACA, UBA1, UBA2, UBA3, UBAP2L, UBE2E1, UBE2I, UBE2L3, UBE2M, UBE2N, UBE2O, UBE2S, UBE2V1, UBE2V2, UBLCP1, UBQLN1, UBR4, UBR5, UBTF, UBXN1, UBXN4, UBXN7, UCHL1, UCHL3, UCHL5, UCK2, UFM1, UGGT1, UGP2, UHRF1, UMPS, UNC45A, UQCC2, UQCRC1, UQCRC2, UQCRFS1, UQCRH, UQCRQ, URB1, USO1, USP11, USP14, USP19, USP39, USP48, USP5, USP7, USP9X, UTP14A, UTP15, UTP18, UTP20, UTP4, UTP6, VAMP2, VAMP3, VAPA, VAPB, VARS1, VBP1, VCL, VCP, VCPIP1, VDAC1, VDAC2, VDAC3, VIRMA, VMP1, VPS25, VPS29, VPS33B, VPS35, VPS52, VRK1, VSIG8, VTA1, WAPL, WARS1, WBP11, WDHD1, WDR1, WDR12, WDR18, WDR26, WDR3, WDR33, WDR36, WDR43, WDR70, WDR82, WIZ, WRNIP1, WTAP, WWOX, XAB2, XDH, XIAP, XPNPEP1, XPO1, XPO5, XPO7, XPOT, XRCC1, XRCC2, XRN2, YARS1, YBEY, YBX1, YBX3, YEATS2, YJU2, YLPM1, YME1L1, YTHDC2, YTHDF1, YTHDF2, YWHAB, YWHAE, YWHAG, YWHAH, YWHAQ, YWHAZ, YY1, ZBTB10, ZBTB21, ZBTB33, ZBTB9, ZC3H11A, ZC3H14, ZC3H15, ZC3H18, ZC3H4, ZC3HAV1, ZC3HC1, ZCCHC8, ZDBF2, ZFC3H1, ZFP91, ZFR, ZG16B, ZHX3, ZMPSTE24, ZMYM1, ZMYM2, ZMYM4, ZMYND8, ZNF146, ZNF24, ZNF280C, ZNF281, ZNF318, ZNF326, ZNF384, ZNF451, ZNF512, ZNF512B, ZNF566, ZNF598, ZNF609, ZNF622, ZNF629, ZNF638, ZNF687, ZNF711, ZNF780A, ZNFX1, ZRANB2, ZW10, ZYX
